Paper: PMC9433102
Source: Rummagene, which extracts columns of genes from supplementary tables. Genes are given as human symbols even where the study used another organism, and not in the table's order.

Column: jci-132-158122-s112.xlsx-Table_S4-Table_S4_Overlap_of_TCR_sequences_between_two_visits; jci-132-158122-s112.xlsx-Table_S5-Table_S5_Overlap_Percentages_of_TCR_sequences_between_naïve_and_memory_CD4_and_CD8_T_cells; jci-132-158122-s112.xlsx-Table_S6-Table_S6_Overlap_of_TCR_sequences_between_CD4_and_CD8_T_cells
Caption: Supplemental tables 1-8
Genes (18): RPS28, RPS16, RPS26, RPS24, RPS19, RPS20, RPS25, RPS15, RPS18, RPS5, RPS13, PSMD1, RPS17, RPS27, RPS21, RPS29, RPS23, FAU
